Paper: PMC9485450
Gene lists read by software from the paper's tables and supplementary files (Rummagene). Names were converted to human gene symbols, whatever the organism studied; row order is not kept.

Column: Table2.xlsx-Sheet1-Unnamed_1
Caption: Click here for additional data file
Genes (1014): ABCB9, ABCC4, ABHD3, ABI3BP, ACACB, ACAN, ACBD7, ACP5, ACP6, ACTA2, ACTL6A, ACTL8, ADAM12, ADAM33, ADAM8, ADARB1, ADAT3, ADCK5, ADCY4, ADCY9, ADGRE2, ADRB2, AHNAK, AIM2, AKR1E2, AKT3, ALDH1B1, ALKBH6, AMH, ANAPC11, ANGPTL2, ANLN, ANO9, AOX1, AP1S1, APLN, APOBEC3A, APOC1, APOLD1, AQP9, ARHGAP10, ARHGAP11A, ARHGEF15, ARHGEF39, ARID3A, ARID5A, ASB2, ASCL2, ASF1B, ASPM, ASPSCR1, ATAD2, ATAD3B, ATAD5, ATP6V1B1, AUNIP, AURKA, AURKB, B3GNT4, B4GALT3, BARX1, BBC3, BCL2, BCL2L1, BCL2L12, BIRC5, BLK, BLM, BLOC1S3, BOP1, BORA, BPGM, BRCA1, BRCA2, BRIP1, BRME1, BRMS1, BST2, BUB1, BUB1B, C12orf75, C1QTNF12, C1QTNF6, C1R, C1orf159, C21orf58, C3, C3orf18, C5orf34, C6orf52, CA9, CABP4, CACYBP, CALD1, CALHM3, CALR, CAMK2N2, CAPG, CAPN12, CARD9, CAV1, CAVIN2, CBX2, CBX3, CBX6, CBX8, CCDC134, CCDC167, CCDC18, CCDC34, CCDC77, CCDC80, CCL19, CCL2, CCL21, CCL23, CCN2, CCN4, CCNA2, CCNB1, CCNB2, CCND2, CCNE1, CCNE2, CCNF, CCNO, CCT2, CCT5, CD1C, CD200, CD248, CD302, CD34, CD55, CD69, CD79B, CDC20, CDC25A, CDC25B, CDC25C, CDC45, CDC6, CDC7, CDCA2, CDCA3, CDCA4, CDCA5, CDCA7, CDCA8, CDH24, CDIP1, CDK1, CDK2, CDK5, CDK5R1, CDKAL1, CDKN2A, CDKN3, CDT1, CELSR3, CEMIP, CENPA, CENPE, CENPF, CENPH, CENPI, CENPK, CENPL, CENPM, CENPN, CENPO, CENPW, CEP131, CEP152, CEP55, CEP72, CFAP251, CFP, CGB5, CH25H, CHAD, CHAF1A, CHAF1B, CHEK1, CHEK2, CHI3L1, CHIT1, CHML, CHRM3, CHRNA5, CHTF18, CIP2A, CIT, CITED4, CKAP2, CKAP2L, CKS1B, CKS2, CLDN5, CLDN9, CLEC10A, CLEC5A, CLEC7A, CLN6, CLSPN, CMA1, CMTM1, CNIH2, CNN1, COA6, COL12A1, COL14A1, COL2A1, COL4A4, COL6A2, COLEC12, CPA3, CPE, CPEB2, CPNE1, CPT1B, CPXM2, CREB3L4, CREM, CRISPLD2, CRY2, CRYAB, CSAG1, CSAG2, CSAG3, CSF2, CSPG4, CSRP1, CST1, CTSG, CTSV, CTU1, CXCL10, CXCL11, CXCL12, CXCL5, CXCL9, CXCR2, CYBRD1, CYP1B1, CYP27A1, CYP27B1, DACH1, DBF4, DBNDD1, DCN, DCST2, DCUN1D5, DDIAS, DDX11, DDX39A, DEPDC1, DEPDC1B, DGCR6, DHRS11, DIAPH3, DIPK2B, DIRAS1, DLC1, DLGAP5, DLX4, DLX5, DLX6, DMBX1, DMRT2, DMRTA2, DNA2, DNASE1L2, DNMT1, DNMT3B, DONSON, DPT, DSCC1, DSN1, DTL, DTYMK, DUS1L, DUSP12, DUSP2, DUSP23, DUSP5, DYNC2I2, DYSF, E2F1, E2F3, E2F5, E2F7, EBF1, ECE2, ECSCR, ECT2, EFEMP1, EFNA1, EFNA4, EGR2, EGR3, ELN, EMCN, EME1, EMP1, EN1, ENGASE, ENTPD1, ENTPD6, EPHB2, EPHX4, EPOP, EPYC, ERBB2, ERBB3, ERCC6L, ESCO2, ESM1, ETV4, EXO1, EXO5, EZH2, F12, F8, FAAP24, FABP6, FADS1, FAM110B, FAM111B, FAM171A2, FAM234B, FAM24B, FAM43A, FANCA, FANCB, FANCD2, FANCE, FANCG, FANCI, FASN, FBLN5, FBN1, FBN2, FBXL6, FBXL8, FBXO30, FBXO41, FBXO5, FBXW9, FCER1A, FCER2, FCGR1A, FCGR3A, FCMR, FCN1, FCRLB, FEN1, FERMT1, FGF7, FGL2, FIRRM, FLAD1, FLVCR2, FOSB, FOSL1, FOXD1, FOXH1, FOXM1, FRMD3, FRY, FSCN1, FSD1, FXYD6, FYN, FZD2, GABRA3, GABRD, GAD1, GALNT14, GALNT17, GARIN5A, GAS2L3, GATA3, GEMIN6, GFRA3, GFUS, GGCT, GGH, GINS1, GINS2, GINS4, GJB7, GLDC, GNG11, GNG7, GOLGA8A, GOLGA8B, GOLM1, GPC2, GPHRB, GPM6B, GPR183, GPR19, GPRIN1, GPT2, GRB7, GREM2, GRIN2D, GTSE1, GZMM, HAGHL, HASPIN, HAUS8, HAVCR1, HBEGF, HCAR1, HCN3, HELLS, HENMT1, HEPHL1, HES4, HES6, HESX1, HGH1, HIC1, HIC2, HILPDA, HJURP, HLA-G, HMGA1, HMGB2, HMGB3, HMMR, HOXB5, HOXB9, HOXC13, HPDL, HPGDS, HSD17B3, HSF2BP, HSPB6, HSPB7, HSPG2, IBSP, IFI44, IFI6, IFIH1, IFIT2, IFIT3, IGF2BP1, IGF2BP3, IGFBP3, IGFBP5, IGSF8, IL16, IL34, IL37, IL4I1, IL6ST, INA, INSYN1, IQGAP3, IRF4, IRF7, IRF9, ISG15, ISL2, ITGA9, ITGB4, ITM2A, KANK2, KBTBD11, KCNG1, KCNH2, KCNJ15, KCP, KDM6B, KHDC4, KIF11, KIF14, KIF15, KIF18A, KIF18B, KIF20A, KIF23, KIF24, KIF26B, KIF2C, KIF3C, KIF4A, KIFC1, KIFC2, KISS1, KLF9, KLHL17, KLHL35, KLK2, KLRB1, KNL1, KNOP1, KNTC1, KPNA2, KREMEN2, KRTCAP2, LACTB2, LAMP3, LAMTOR2, LDB2, LIG1, LIME1, LIMK1, LIN9, LINGO1, LMNB1, LMNB2, LPAR1, LPAR2, LRFN1, LRFN4, LRP8, LRRC4, LRRC45, LRRN4CL, LSM4, LTO1, LYG1, LYPD6B, LYVE1, MACC1, MAD2L1, MAD2L2, MAGEA10, MAGEA11, MAGEA12, MAGEA3, MAGEA6, MAGEC2, MAGOHB, MALL, MANEAL, MAOB, MAPK15, MAPK8IP2, MARCKSL1, MAST1, MASTL, MATN2, MBOAT7, MCM10, MCM2, MCM3, MCM4, MCM5, MCM6, MCM7, MCM8, MDK, MEF2C, MELK, MELTF, MEST, METTL26, METTL27, MEX3A, MFAP4, MFAP5, MICB, MIEN1, MIF, MIS18A, MITF, MKI67, MMP15, MMP9, MMRN1, MMS22L, MND1, MOCOS, MRGBP, MSI1, MTBP, MTCP1, MTERF3, MTFR2, MTHFD1L, MTHFD2, MTX1, MX1, MXD3, MYB, MYBL2, MYC, MYCL, MYCN, MYCT1, MYEOV, MYL9, MYO10, MZT1, MZT2A, NANOS3, NCALD, NCAPD2, NCAPG, NCAPG2, NCAPH, NCKAP1L, NDC80, NEIL3, NEK2, NETO2, NFATC1, NFATC4, NFE2L3, NHLRC1, NMB, NPIPB15, NPR1, NR2C2AP, NR4A2, NR4A3, NRP2, NT5DC2, NT5DC3, NTN1, NUDT1, NUDT8, NUF2, NUP107, NUP155, NUP210, NUP85, NUSAP1, NXPH4, OAS1, OAS2, OAS3, OCIAD2, ODC1, OIP5, OLFML3, OLR1, ONECUT2, OR2B6, ORC1, ORC6, OSBPL10, P2RX1, P2RY14, P4HB, PABPC1, PABPC1L, PACSIN1, PAFAH1B3, PALLD, PAM, PAMR1, PANX2, PAQR4, PAQR6, PARPBP, PARVA, PASK, PBK, PBXIP1, PCDH18, PCGF1, PCGF2, PCLAF, PCNA, PCOLCE2, PCP2, PDCD2L, PDCD5, PDE2A, PDE4B, PDE7B, PDF, PDGFRA, PDIA4, PDLIM4, PDRG1, PDXK, PECAM1, PFDN2, PFKFB4, PGF, PGGHG, PGP, PHLDA1, PI3, PIERCE1, PIF1, PIGU, PILRB, PIMREG, PIP5KL1, PJA2, PKMYT1, PLA2G7, PLAC9, PLAG1, PLAU, PLCB4, PLEK2, PLEKHF1, PLEKHG4, PLK1, PLK4, PLXNA1, PLXNA3, PMEL, PNKP, POC1A, PODN, PODXL2, POLA2, POLD1, POLE2, POLQ, POLR2H, PPAT, PPM1L, PPM1N, PPP1R14B, PPP1R16A, PPP1R16B, PPP1R35, PRAC2, PRAME, PRC1, PRELP, PRIM1, PRKAG2, PROCA1, PRR11, PRR19, PRR7, PRX, PSAT1, PSMC3IP, PSMD3, PSMG3, PSPH, PSRC1, PTGDS, PTGER4, PTGIS, PTGS1, PTGS2, PYCR1, PYCR3, RAB11FIP4, RAB30, RAB3B, RAB42, RAC3, RACGAP1, RAD51AP1, RAD54B, RAD54L, RAD9A, RADX, RANBP1, RAP1GAP, RASGRP2, RBBP8NL, RBMS3, RCC1, RCC2, RCOR2, RCSD1, RDM1, RECQL4, RELL2, RFC3, RFC4, RFC5, RGCC, RGL3, RGS1, RGS17, RGS2, RGS20, RHBDD3, RHBG, RHEBL1, RHOB, RHOJ, RHPN1, RIBC2, RIPPLY3, RMI2, RNASE2, RNASEH2A, RNF128, RNF207, RNFT2, ROMO1, RRM2, RSAD2, RTKN2, RUMY2, RUMY4, RUNX2, S100A5, S100B, S1PR1, S1PR5, SAC3D1, SAMD1, SAMD10, SAPCD2, SARS2, SASS6, SAXO5, SBK1, SCG5, SCX, SEC61G, SELE, SELP, SEM1, SEMA3A, SERPINA1, SERPINF1, SETD7, SGCB, SGO1, SGO2, SGPL1, SH3D19, SH3TC2, SHCBP1, SHE, SHOX2, SIK1, SIX1, SIX3, SIX4, SKA1, SKA3, SKP2, SLAMF8, SLAMF9, SLC11A1, SLC12A8, SLC16A3, SLC16A7, SLC16A8, SLC17A9, SLC22A15, SLC24A3, SLC25A35, SLC26A6, SLC29A2, SLC2A6, SLC31A2, SLC33A2, SLC38A1, SLC45A3, SLC52A2, SLFN13, SMC1B, SMC4, SMPDL3B, SMYD2, SNORC, SNRPA1, SORBS2, SOX17, SOX7, SOX9, SP6, SPACDR, SPAG4, SPC24, SPC25, SPDYC, SPON1, SPP1, SRCIN1, SRMS, SRRM3, STAC, STAT1, STIL, STMN1, STRA6, STXBP6, SUV39H1, SVEP1, SYCE2, SYCE3, SYCP2, SYNE4, SYNGR3, TACC3, TAGLN, TAP1, TBC1D31, TCF19, TDRD5, TEDC2, TEK, TERT, TESMIN, TFF2, TFRC, TGFBR2, THBS1, THEM6, TICRR, TIGD3, TIMCC, TIMELESS, TINAGL1, TIPARP, TK1, TLCD1, TLR2, TM4SF19, TMC6, TMEM119, TMEM132A, TMEM145, TMEM160, TMEM223, TMEM270, TMEM97, TMPRSS3, TMSB15A, TNFAIP2, TNFAIP3, TNFAIP6, TNFRSF25, TONSL, TOP2A, TOP6BL, TOPBP1, TP63, TPM1, TPM2, TPSAB1, TPSB2, TPX2, TRAF2, TRAIP, TREM2, TRIM17, TRIM24, TRIM59, TRIP13, TRIT1, TROAP, TRPM2, TRPS1, TRPV6, TSACC, TSC22D1, TSC22D3, TSPAN7, TSSK6, TTK, TTYH3, TUBA3E, TUBB, TUBB3, TYMP, TYMS, UBE2C, UBE2S, UBE2T, UCN, UHRF1, ULBP2, UPK2, UQCC3, USP18, VCX, VGLL1, VLDLR, WDHD1, WDR76, WRAP73, XCL1, XPOT, XRCC2, XRCC3, YEATS4, YIF1B, YJEFN3, ZDHHC23, ZEB1, ZEB2, ZFP69B, ZGLP1, ZGRF1, ZIC2, ZNF117, ZNF205, ZNF432, ZNF468, ZNF488, ZNF521, ZNF600, ZNF681, ZNF692, ZNF695, ZNF707, ZNF90, ZNF91, ZNF92, ZP3
